Paper: PMC6477030
Gene lists read by software from the paper's tables and supplementary files (Rummagene). Names were converted to human gene symbols, whatever the organism studied; row order is not kept.

Column: fimmu-10-00790.nxml--Gene
Caption: active cells can exert significant effects on the progression of multiple CNS diseases (47) (**Table 1**)  Current evidence of phagocytosis alterations resulting from variants in disease-associated genes expressed in microgliaTREM2CD33TM2D3PU.1α-SynucleinProgranulinDAP12LRRK2MerTK
Genes (6): LRRK2 SPI1 TREM2 TYROBP TM2D3 CD33
